Paper: PMC7314857
Gene lists read by software from the paper's tables and supplementary files (Rummagene). Names were converted to human gene symbols, whatever the organism studied; row order is not kept.

Column: 41598_2020_67312_MOESM1_ESM.docx-1-Gene
Caption: was approved by the Brazilian National Committee for Ethics in Research (CONEP), through protocol 96**1**  Supplementary information
Genes (18): ABCC1, ABCC2, ABCC3, AMPD1, ATIC, CCND1, GGH, ITPA, MTHFD1, MTHFR, MTRR, NALCN, NOS3, SHMT1, SLCO1B1, TLR4, TNFAIP3, TPMT

Column: 41598_2020_Article_67312.nxml--Gene
Caption: The allele frequencies recorded for the 1**2**  Adjusted p values (FDR) for the comparison of the 12 markers investigated in the present study between the NAT population and the five continental populations (AFR, AMR, EAS, EUR, SAS), based on Fisher’s exact testAFRTPMTMTHFRMTRRMTHFD1GGHATICSLCO1B1CCND1
Genes (8): ATIC, CCND1, GGH, MTHFD1, MTHFR, MTRR, SLCO1B1, TPMT
